Paper: PMC4626387
Source: Rummagene, which extracts columns of genes from supplementary tables. Genes are given as human symbols even where the study used another organism, and not in the table's order.

Column: NIHMS716600-supplement-1.pdf-0-PTPN11
Caption: for sequencing. We then validated our findings in an independent cohort of 71 patients (**Supplementary Figure 1**)
Genes (5): KRAS, NF1, NRAS, PTPN11, RRAS

Column: NIHMS716600-supplement-1.pdf-8-Unnamed_1
Caption: for sequencing. We then validated our findings in an independent cohort of 71 patients (**Supplementary Figure 1**)
Genes (9): ASXL1, CBL, KRAS, NF1, NRAS, PTPN11, SETBP1, SH2B3, ZRSR2

Column: NIHMS716600-supplement-1.pdf-9-Unnamed_1
Caption: for sequencing. We then validated our findings in an independent cohort of 71 patients (**Supplementary Figure 1**)
Genes (12): ASXL1, CBL, EZH2, GATA2, KRAS, NF1, NRAS, PTPN11, RRAS2, RUNX1, SETBP1, SH2B3

Column: NIHMS716600-supplement-1.pdf-11-Unnamed_1
Caption: for sequencing. We then validated our findings in an independent cohort of 71 patients (**Supplementary Figure 1**)
Genes (9): ASXL1, DNMT3A, JAK3, KRAS, NF1, NRAS, PTPN11, SETBP1, SH2B3

Column: NIHMS716600-supplement-1.pdf-12-Unnamed_1
Caption: for sequencing. We then validated our findings in an independent cohort of 71 patients (**Supplementary Figure 1**)
Genes (12): ASXL1, CBL, DNMT3A, EZH2, GATA2, JAK3, NF1, NRAS, PTPN11, RUNX1, SETBP1, SH2B3

Column: NIHMS716600-supplement-1.pdf-13-Unnamed_1
Caption: for sequencing. We then validated our findings in an independent cohort of 71 patients (**Supplementary Figure 1**)
Genes (12): ASXL1, CBL, DNMT3A, EZH2, JAK3, KRAS, NF1, NRAS, PTPN11, RRAS, RUNX1, SETBP1

Column: NIHMS716600-supplement-1.pdf-14-Unnamed_1
Caption: for sequencing. We then validated our findings in an independent cohort of 71 patients (**Supplementary Figure 1**)
Genes (9): ASXL1, EZH2, KRAS, NF1, NRAS, PTPN11, RRAS, SH2B3, ZRSR2

Column: NIHMS716600-supplement-1.pdf-15-Unnamed_1
Caption: for sequencing. We then validated our findings in an independent cohort of 71 patients (**Supplementary Figure 1**)
Genes (9): ASXL1, EZH2, GATA2, JAK3, KRAS, NF1, NRAS, PTPN11, SH2B3

Column: NIHMS716600-supplement-1.pdf-16-Unnamed_1
Caption: for sequencing. We then validated our findings in an independent cohort of 71 patients (**Supplementary Figure 1**)
Genes (7): CBL, JAK3, KRAS, NF1, NRAS, PTPN11, SH2B3

Column: NIHMS716600-supplement-1.pdf-32-PTPN11
Caption: for sequencing. We then validated our findings in an independent cohort of 71 patients (**Supplementary Figure 1**)
Genes (6): RRAS, RRAS2, RUNX1, SETBP1, SH2B3, ZRSR2

Column: nihms-716600.pdf-0-Gene
Genes (10): ASXL1, DNMT3A, EZH2, GATA2, RRAS, RRAS2, RUNX1, SETBP1, SH2B3, ZRSR2
